Paper: PMC4495938
Source: Rummagene, which extracts columns of genes from supplementary tables. Genes are given as human symbols even where the study used another organism, and not in the table's order.

Column: 13148_2015_Article_106.nxml--Methylation_locus
Caption: Methylation at one or more loci was observed in 181 patients (36.4 %, Table **2**)  Summary of methylation statusCACNA1GCRABP1IGF2MLH1NEUROG1CDKN2A (p16)RUNX3SOCS1
Genes (7): SOCS1 RUNX3 MLH1 CACNA1G NEUROG1 CRABP1 IGF2
